Gene lists read by software from the paper's tables and supplementary files (Rummagene). Names were converted to human gene symbols, whatever the organism studied; row order is not kept.

Genes (5): IREB2 TPM3 FUBP1 HLA-A KDM5A
Column: v1.xml-Table_1-Gene; v1.xml-Table_2-Gene

Paper: PMC8120681
